Gene lists read by software from the paper's tables and supplementary files (Rummagene). Names were converted to human gene symbols, whatever the organism studied; row order is not kept.

Genes (12): CDH1, APEH, IRGM, PTGER4, LAMB1, SMURF1, ARPC2, OCA2, FCGR2A, STAT3, IL10, IL23R
Column: WJCC-6-908.nxml--Candidate_gene
Caption: established for Western populations. Only SNP rs886774 was associated with the described phenotype (Table **3**)  Associations of variants with Crohn’s disease and ulcerative colitisPIL 12BIL23RARPC2IRGMIFN-c, IL26, IL22CDH1IL10FCGR2APTGER4IL17REL/PIM3HNF4a, SERINC3STAT3SMURF1LAMB1HLA DRB5APEH

Paper: PMC6288502
